Paper: PMC7200799 (part 1 of 2)
Source: Rummagene, which extracts columns of genes from supplementary tables. Genes are given as human symbols even where the study used another organism, and not in the table's order.

Column: 41467_2020_15997_MOESM7_ESM.xlsx-DEGsAllCellTypes-Unnamed_7
Caption: and coronary arteries sampled from eight young (age, 4–6 years) and eight old (age, **1**)  Supplementary Data 1
Genes (1762): TPM3, UAP1, BID, NHERF2, TNS2, CTSK, SOD1, MX1, PDK4, EDF1, SH3KBP1, ITGAE, FYN, F10, ENDOD1, BEX1, LAP3, NFATC2, IL1B, LXN, PRDX6, ACTN2, ABCA9, PMEPA1, XPNPEP1, CKB, RNASET2, ITSN2, SMTN, MEIS1, PKD2, ARHGDIB, BICD2, SOST, CDKN1A, SPOCK2, MAP3K6, MEOX2, CTBP2, PTN, GSTM5, MEF2C, ZYX, MT-CYB, COL6A1, S100A10, ATP6V0A1, TRIP6, HDAC5, CD36, RYR2, GFPT2, ACADM, BCL6B, CAST, TM4SF5, CTSB, PAM, SLC4A7, CAPZA1, OGN, APOL2, PID1, EIF1B, CCN1, ATP2A2, MT-ATP8, G0S2, ITPRID2, ZFP36, SPEG, PARP14, SPHK1, EIF4A3, PROCR, CORO1C, SAT1, PDGFRL, RAC2, TFPI, NOC2L, AMOTL2, MAP1A, SPAG9, PTP4A3, PALLD, DCN, CCND2, PPP1R15A, GATM, MPP7, PDIA4, PFKL, LRRN4, DNMT1, CDH5, MAPKAPK2, CD48, PRKACB, ARPC5, FRY, BAIAP2, SVIP, LYVE1, XG, ARHGEF17, MEOX1, FLT4, TTLL7, CPD, BIRC3, COTL1, FEZ1, PLCG1, RBP7, SELENOM, TNFRSF1B, DIPK1B, TPPP3, TMEM204, HYAL1, UBE2J1, CDC42SE2, ANKRD13A, ROBO4, AVPI1, MYLIP, TMED4, JMJD1C, APBB1, SLC25A25, ELMO1, ATP2B1, GZMB, LDHB, CYYR1, ACAP2, LMO2, SERPINB1, IPO5, MST1, AFAP1L1, ANXA2, ARHGAP10, CTSA, FLII, FST, FAM168B, TMOD3, CBX6, EGFL7, AKR1C3, COL15A1, COL1A2, VMO1, TMEM98, LRP1, IL6, CST3, MT-CO1, DRAP1, MEF2A, CNST, ADH5, FXYD1, SH2D3C, DHRS1, IFT43, GTF2B, VWF, SEMA3B, ARRDC2, FSTL3, THBS3, TTN, DSE, CCDC152, RAB35, SCEL, KAT2A, MYCT1, MSLN, DUSP23, SNCG, OLFML3, STC1, EGR3, CDC42BPB, TGFB3, PGM1, CMTM6, TCIRG1, CRYBG3, EDNRA, RNF149, FLNB, PLIN3, SLC22A17, PLEKHG3, MALL, TRIB1, PELI1, DAPK3, C1QTNF2, PGLS, PERP, FTL, CYP21A2, IFI16, SLC39A8, PLSCR4, SRF, PAFAH1B3, ECM2, CALD1, ACKR4, CTNNB1, CISH, PRKAG2, HSPA8, LY6G6C, FABP3, RCAN2, FCER1G, PILRA, CNN3, LUM, CNDP2, BMPR2, DTX2, RUSC2, HAS1, RAMP1, EPB41L2, LRRC1, SYNDIG1, IQCK, ZFP36L1, FILIP1L, VSIG4, DPP4, GNG12, PLAC9, F5, ALDH1A1, ELK3, SUSD5, PPT1, PDIA5, NME4, ARHGAP1, SGCA, CAV1, ITGA6, MYOZ2, PTX3, NEDD9, LAMA4, ASS1, EFNA1, CNTN1, GARRE1, RNF130, BGN, ECH1, TLCD2, C5orf24, ABCA8, DCTN1, HLA-DPA1, AFAP1L2, CLDN1, PLXDC2, TMEM184B, NT5E, CDON, CSRP1, FGD5, TNFRSF6B, RBPMS2, SOCS2, LAMA2, JUP, AQP1, ENO1, CHI3L1, CRLS1, TTYH3, OSBPL11, SCARA5, RPS6KB2, ADAM9, ARAP3, EVA1C, HCST, MT-ATP6, ATP5ME, SOX7, C19orf33, MCUB, MAP1LC3B, ADGRE5, CYP39A1, HACD4, PODN, CCND3, TOR1AIP2, FYCO1, LFNG, PALD1, FGF7, PPFIBP1, NCF1, RASL12, SPTAN1, ERRFI1, CAPN2, UGP2, TNNC1, ATP1A1, SELENBP1, ACTB, UBA2, CTSF, KBTBD2, EML4, RAMP2, SFRP2, WARS1, TGFBR1, KIAA0232, NTF3, WIF1, IP6K2, SH2D4A, COL18A1, UGCG, LIPA, PPP2R5A, CD244, NPR1, BTC, CD58, FAP, CBR1, MECOM, CRISPLD2, MATN2, GALNT15, IARS1, NDUFA8, WFS1, HMG20B, HSD17B12, FAM107A, MAPRE1, KCTD10, TMEM205, PRDX5, ECM1, LGMN, GALNT18, GPM6A, RBP1, ERG, EFEMP2, AZIN1, MSMO1, COL6A3, TNFRSF21, IFIT3, PHTF2, AK1, WIPF1, MYLK, BMP4, PKHD1L1, IL11RA, DKK2, DUSP3, SMIM14, C1QA, HDGFL3, NEK7, TMEM47, PRELP, TEK, ENG, NEFM, NFE2L1, BCL2A1, MAMDC2, REL, COL4A2, COL14A1, F8, GULP1, AOC3, EFHD1, ITGA8, IFITM1, RARRES2, RASSF2, AIF1, TYROBP, APBB1IP, MT-ND5, TAGLN, TMEM273, CD34, NENF, OLFML1, DNAJB5, DIAPH2, SPARCL1, LAT2, DEFB1, SELP, KCNN4, MACF1, CD74, YBX3, NCK1, BACE2, CD86, SLC22A3, PI16, TAMALIN, RAB21, SCG5, STAB1, ABCG2, CDK17, ITGA9, C1QTNF1, ANXA4, CSTB, PKN1, CCL2, PGRMC2, GNA13, TMEM37, FNBP1L, CSF1R, DDR2, RGS2, ECE1, MMP19, TPM4, MYH11, PPIC, IFRD1, FOSL2, MRPL12, ITGB5, IQGAP2, ALDH2, CEMIP2, NPDC1, HAPLN1, IGFBP4, CLIP3, C1orf115, MAP7D3, ABCA6, CREG1, FRMD4B, CARHSP1, ATP5MC3, LTBP4, GEM, STOM, MS4A6A, CDKN1C, ACTN1, HSPA4L, GIT1, FBLN5, IER3, MMP23B, PTGFRN, CCDC107, LOX, TJP1, MYL9, TCN2, SORBS1, TGFBI, DOCK5, ECRG4, GSTM4, TNS1, EIF4G3, ADGRG3, PTP4A1, CNN1, YES1, NEDD4, PCSK7, ITGA10, IGFBP6, ATP1B1, CD163, COX20, TSPAN14, SERPINB6, CA8, CHI3L2, ADAMTS4, ACTR3, TRAK2, ADD3, AP1S2, CKS1B, PMP22, ADGRL4, PLAUR, ATP2B4, SREBF2, PRPS2, RBPMS, HM13, GGH, TLN1, GLO1, NUAK1, PLEK, ARHGAP4, GJA5, ARPC2, OSTC, HPS3, ADAM10, ARHGEF10L, ETS2, UCP2, OAS1, RALGAPA2, ANO1, GRN, TCF4, QPCT, ITPK1, ADGRF5, ITGAM, IL13RA2, ATF3, ETF1, ARHGAP18, COMTD1, P4HA2, BLOC1S2, PAPSS2, MBNL1, MRPL55, TAOK3, LIMA1, MYL6B, NAV1, NUDT4, RASSF9, IFI27L2, MEDAG, MYH9, ACOT2, RUNX1T1, SLC41A1, IL17B, WFDC1, EXT1, MAGED2, RGCC, CP, ETV3, STK25, MYOCD, ZEB2, PEBP4, G6PD, EDNRB, EMILIN2, C21orf91, WWC3, CFLAR, PPM1B, TACC2, OXCT1, DOCK8, SLMAP, SORBS3, AOPEP, GNAS, SARAF, TNFSF13, TBX18, PTGDS, PLBD1, CTSS, ELF1, KDM6B, CD93, KIF22, PPP3CC, NIT2, BTG1, EIF4EBP1, NR4A2, ARID5A, FXYD6, JPH2, SH3BGR, ADAMTSL4, SEMA3D, PYCARD, PFKFB3, ITM2C, DIAPH1, NRP1, PLA2G2A, ATP1A4, BAG3, DSP, CCDC80, CAB39, TLR4, PLCB2, JPT1, CALCOCO2, DACT1, LYN, CDO1, SMAGP, SMS, PRPSAP1, KLF4, GNG5, GYPC, RBMS3, RMDN1, RARRES1, ITM2A, OSR1, RALB, RAB31, CD200, SKIL, USHBP1, MS4A7, PPL, C3, CYRIB, MGST1, PLP1, HAPLN3, GATA2, OSTF1, EPS15, NID1, FEM1B, COL4A1, NFKBIA, PIH1D1, MAP3K5, CDC42BPA, ISG20, PLXNB1, FGL2, UACA, CD14, CILK1, RIPOR1, RAPGEF2, USP11, SRGN, PIP4K2A, NUFIP1, TRIB2, FNBP1, CTSH, MAN2B1, TNFAIP6, CYBRD1, FOLR2, PDGFRB, OLFML2B, SLIT3, TUT7, FXYD5, MT-ND2, PDGFRA, NFKBIZ, TEAD3, DOK5, RELN, TP53BP2, EGR2, CLEC2B, CHN1, PDPN, NR4A1, SOX17, AP1B1, EPHB4, DZIP1, AMZ2, TMEM61, WDR26, PGF, MCL1, MT-CO2, RHEB, SLK, CUTA, SSPN, ACTN4, UQCRB, SERPINH1, NIBAN1, CORO1B, CRIP2, CD44, PLAT, JAG2, KLF10, CCL21, GALE, GRB10, PYGM, DUSP26, PHC2, DNAJB6, PGM5, PCDH12, TMED3, PROS1, DUSP5, GNAI1, RGS1, LDB3, DDAH2, SEMA6A, RALA, BTN3A2, GPX8, PRRX1, ITGA3, KLHL21, DIPK2A, GADD45B, EGFLAM, NUPR1, TMEM45A, CORO1A, PRUNE2, MAP1B, CBX7, PARM1, DTNA, SMOC2, KANK3, MFGE8, GPRC5B, ATF4, MMP28, ALDH1A3, LYZ, BNC1, MANSC1, LIMK2, TXNDC5, FYB1, ARPC3, TGFBR2, CCND1, PPP1R14A, NLRP3, SH3BGRL3, MCF2L, WDR1, NECTIN2, MARCKSL1, CAPG, IL33, SLC11A1, AFF1, PCSK5, CTSD, MMP2, F2R, NCOA3, NCOA7, COX17, NRP2, FBXO32, ADGRG1, AKAP1, SLC4A4, BSCL2, ESM1, CXCL3, BMPER, VAMP8, IL6R, MAP2, SH3D19, MMRN2, RAB18, PLLP, CRACR2B, DAB2, FIS1, SLC7A8, ABHD12, ALDH1A2, PTPRF, DPYSL3, AFDN, ACTG2, IGFBP5, GRK2, LMO7, MNDA, FRZB, AGRN, EFNB2, HBEGF, MRPS5, NOTCH3, CPXM2, GNG11, MACROH2A1, CPQ, CYTH3, GSN, MRC2, RAB11FIP1, LAPTM4B, ANGPTL4, FBXW5, MPZL2, ARHGEF2, FAM114A1, ENPP1, SLC39A14, ANGPT1, TPM2, CARD6, ZNF106, SP110, SCUBE3, SLC36A4, SPARC, PDZK1IP1, WLS, TNFAIP3, ANXA1, FAXDC2, PIK3R1, LGALS3, PLK3, TSPAN6, MAFG, RSU1, PDCD4, NES, C1orf162, GPR183, DUSP2, LIMS2, PHLDB2, HHEX, MFNG, NFKB1, DESI2, TCEA3, KCNMB1, ATP5IF1, TM2D1, ATP1B3, GCNT2, TIPARP, MT-CO3, CMTM3, CHD9, PCDH17, STXBP1, ITGBL1, RUSC1, UBE2V2, ADAM15, MST1R, TENT5A, WT1, STK38L, PREX2, DPT, MAN1A1, CSGALNACT1, GLIS2, DOCK6, CTTNBP2NL, MAP3K1, CPXM1, NTS, TC2N, NTN4, RHOBTB3, RAB33A, PLCXD3, FAM107B, IDO1, SAMD4A, EMP1, FAM13A, HTRA3, IDH1, CTSO, HPCAL1, RHOQ, GAS6, MMRN1, LRRC17, SMARCD3, CKS2, FGFR1, IFNGR2, CHST12, TMEM120A, ADAMTS1, RCL1, TGFBR3, LMOD1, TGM2, COL1A1, CD4, TUBB6, HLA-E, DAG1, BAALC, STIM2, CSRNP1, SAMSN1, TAL1, PDE7B, USP36, OAZ1, GASK1B, ZNF358, CHRDL1, RAPGEF1, H2AZ1, TSPAN13, TANK, CSF1, ARL3, LPP, ETV4, ROCK1, HLTF, APOLD1, SDC2, S100A4, LST1, SCAMP1, HADH, BAZ1A, INHBA, COA8, ADGRL2, ARHGAP31, PDE2A, SUN2, SLC60A1, VASP, ROCK2, EIF4A1, THY1, RGS16, CREM, ITGA1, TSPAN9, LIFR, CPNE2, ADCYAP1, REEP3, MSRB3, RRAD, CFL2, ASPH, RGS5, ETS1, PPP1R12C, FTH1, IFI30, ARHGEF3, KANK2, PIK3IP1, PPDPF, MFAP5, GMFG, RNF115, CLTB, VIM, ABCA1, VSIR, RERG, SMCO3, ZMIZ1, DAAM2, PEAR1, SULF1, GIMAP6, FRMD6, SULF2, HMCN1, IGSF10, INPP5A, TMOD1, PLK2, FAM20C, CAVIN2, FMOD, ROGDI, MAPK6, FN1, CPED1, SYNE1, CCDC141, FKBP7, PML, POLR2L, DTWD1, CAMK2G, MRPL14, PNRC1, CRYAB, ALOX5AP, TCEAL4, ENTREP1, SEC14L1, AFAP1, HEYL, VASH1, THBS2, MYBPHL, SERTAD1, STK17B, NPY1R, LMCD1, STXBP2, SORBS2, COX7A1, EPS8, CLDN5, RESF1, TES, POPDC2, MYRF, ITIH3, VEGFB, DBI, PIK3C2B, ANXA3, CHPF, HIPK3, LIPN, OMD, KIF13B, GBP1, PTGS1, TSPAN12, ELOVL5, MYOC, GLIPR2, RAPGEF3, LAPTM5, DBNDD2, B4GALT4, PLTP, P2RX4, LAMC1, SPTBN1, RAB34, NOSTRIN, HSPB8, AKAP6, ASPN, MAP3K20, DOCK9, EZR, ECHDC2, GIMAP7, CCN2, STAB2, USF2, EFEMP1, KLHL13, CCDC3, RPS27L, PSMB8, PRDX4, RASD1, LDB2, EPDR1, LYST, KIF1C, MFAP4, ANAPC15, DCUN1D3, PALM, HYAL2, ARHGEF15, FERMT2, COL5A2, HID1, RIPK2, SNRK, IL16, DDIT4, MYH10, JUNB, WNK1, PRP4K, NHERF1, ZC3H12A, DMD, ANGPTL5, RIGI, KRT14, TIMM17B, NNAT, EGR1, ARHGAP29, DKK3, OSR2, ATP2A3, R3HDM2, PRMT2, LTC4S, A2M, HCLS1, SLC43A3, ADGRG6, PFN1, FOXO3, POLR1C, PXN, LZTS2, THOC6, VCAN, LRP3, EPAS1, NRG1, CAT, TP53INP2, TNIP1, IFI27, MGST2, PIK3AP1, TSC22D3, OLFML2A, TPD52L2, FOXN3, RAPGEF5, ZEB1, FAM13B, FLI1, MID1, CPVL, CCDC50, PDLIM5, CNPY3, CTTNBP2, GPX4, NBEA, IVNS1ABP, VEGFA, SELE, SFRP1, COLEC11, SFRP4, LGI2, PDLIM7, PER2, RNASE1, CD83, SMC4, C1QC, SPP1, CFH, PIEZO2, IGFBP3, RHBDD2, NOP14, FMO2, PRDM1, RSPO1, PCOLCE, H2AZ2, FADS3, CARD10, RDH14, FLT1, VDAC1, HSPB1, AXL, CEBPD, IRAG1, ZBTB47, CTNNBIP1, CYBA, CNRIP1, MKNK2, TM9SF2, SPHKAP, HSBP1L1, SVIL, SOX18, PPP3CA, CYGB, ADCY6, MRTFB, MT-ND3, TMEM88, LSP1, SYNE2, ADCY4, BMX, MTFR1L, FAM167B, CCDC6, ACTA2, TPD52L1, VCAM1, HSPB6, PELO, ABLIM3, SYNPO, DHRS3, CDA, SOD2, PALMD, TET2, SYNPO2, CFD, BSG, RBP4, NEFL, CCNI, NQO1, TIE1, S100A16, GIN1, OAT, DENND4A, ACTA1, B2M, NBEAL1, MAP2K3, RALGDS, SLC29A1, RBPJ, NOS3, CPZ, DAAM1, IFIT2, ESAM, TMSB10, JAK1, CTSC, ADAMTS2, ADAMTS9, DGKE, TSPAN11, CDH13, IL1R1, UCKL1, ST3GAL5, PSME4, RTKN2, PLAAT3, KLK11, NPC2, MRPL24, VTN, FBN1, BNIP3, FABP5, KDR, SDC4, ADGRD1, PECAM1, LCP1, FABP4, RASIP1, MTHFD2, PCDH7, KAZALD1, FBLN1, TAX1BP3, CPE, CSPG4, NAMPT, MYC, MRC1, ATP13A3, CAVIN1, JAM2, TSC22D1, NFIL3, TGFB1I1, BST1, CSRP2, CD2AP, CASP4, RBM3, PSMB9, EHD4, KANK1, MERTK, OSMR, C1QB, CXCL8, CLEC11A, HNRNPLL, ARHGAP21, MTUS1, NIN, FUOM, LRRC32, COL6A2, PRG4, CD53, GLT8D2, SERP1, TKT, SEMA3F, LUC7L3, PLVAP, AIF1L, CASQ2, ITSN1, NTRK2, MLKL, F13A1, PEBP1, MICAL2, CD37, EDEM1, HES1, FZD6, NEXN, ICA1, MEIS2, PSAP, ANXA6, KIF5B, DGKG, RAMP3, P4HA1, FAM50A, EPN2, LAMA5, DCXR, SLC40A1, PYGB, CD164, UTRN, IGFBP7, LGR6, GPNMB, LITAF, GSTM3, MFAP2, HEXA, FBLN2, RASGRP3, PPP1R12A, HHIP, CAMKK2, ASAP2, IL6ST, EMP3, ITGB2, ACTC1, ANO4, JAG1, HTRA1, EMP2, ARRDC3, SLC2A1, DDIT3, MAPRE2, GALNT1, PTPRB, H2AJ, STON2, PLEKHB2, LAMB1, RERGL, NPNT, CACNA1H, PLCB1, FERMT3, NKIRAS1, MGLL, TRABD, IFI6, SHC1, CYP1B1, EGFR, PDE5A, MT1X, PCSK6, SERPINF1, SLC25A1, TNNT1, DBN1, S100A1, ISYNA1, FCN3, APOD, P2RX1, B4GALT1, PLCB4, TEX2, TLE3, TMEM245, KDSR, GCHFR, SNX2, CA11, SORT1, DMPK, TPR, SEMA3A, CD84, DST, PPP1CB, ATP10A, PTEN, EMC10, GADD45A, PCDH18, CRHBP, PDLIM3, RGS19, PLAGL1, IFIT1, PODXL, ITPR3, LRRC8C, CLEC3B, P4HB, NDRG2, PTPN1, BLOC1S6, MAP2K1, APOE, CXCL16, RGS3, POR, LIMS1, ESYT1, SBSPON, COBLL1, FAIM, INMT, EFHD2, SP100, TNNT2, CDH11, LRPAP1, SELL, SGCE, TRIM29, MAP3K11, UGDH, SBDS, CAVIN3, GPCPD1, SMAP2, B4GALT5, STMN1, DUSP6, THRB, CD99, TACC1, STK4, LBR, ICAM1, CRIM1, F3, TUBA1C, CST6, SEMA4A, SH3RF2, GUCY1A1, SELENON, PLS3, ANXA5, PGD, PON2, CLDN15, CASKIN2, WWP1, RAI14, SERPING1, DES, MRGPRF, MT-ND4, VAMP5, GLRX, MXRA8, APBB2, OCIAD2, POLE4, AOX1, MAP3K7CL, NOTCH2, PSEN2, THSD1, ATL2, TPP1, MAFF, ITGB4, ATP6V0C, UPK1B, NSG1, MCTP1, C7, CXCR4, CYBB, BCAP29, C15orf61, LPXN, FBLIM1, COL16A1, CGNL1, TIMP3, HCFC1R1, EDEM2, SERPINE2, MRAP2, H3-3A, BDH2, LBH, MSN, STK24, TNFSF10, FAM171A1, AHI1, PRR13, MYOM1, RALGAPA1, NRBF2, SYNM, SH3BP4, HLA-DMA, PRKAB1, UPP1, ARPC4, MYOF, OLR1, PDLIM1, AAK1, RCHY1, SETX, MET, ITGB1, ARHGEF7, FGR, CLIC2, KITLG, HIF1A, PALM2AKAP2, LY6E, ID2, SH2B3, AEBP1, FGFR3, FMO3, GPX7, SMAD1, SERPINE1, COXFA4L3, EPHB6, SRPX, KAT2B, CYTH1, HSPA12B, IGFLR1, CD9, PPP1R12B, APP, TMEM176A, PRKCH, EPHX1, CD68, TRIM22, DYNC1LI1, GRB2, ACVRL1, ALCAM, TXNIP, ADM, GIMAP4, SQSTM1, CD302, FAM180B, WWC1, HNRNPU, SCN1B, COL3A1, ALOX15, EDN1, PPIB, ID1, PTPRQ, CD52, PDE4B, RNF213, SH3BGRL, MXI1, DIXDC1, MTSS1, TM7SF2, ITPR2, THBS1, COL8A1, TAP1, TSPAN8, CTNNAL1, PKIG, DSTN, LAYN, FSTL1, DOCK7, MYO18B, CFP, RAB11A, TOP1, ACVR1, NCF4, MSC, MEPCE, POSTN, TNC, ARL4A, HSPA4, PRCP, CAP2, SCYL1, FZD4, UBE2H, SIPA1L1, NT5C, CRYGN, NCKAP1, BLVRB, PTPRC, CCNL1, EMCN, RUVBL2, MAST4, TFPI2, CD55, GLIPR1, RAB8B, TPST2, WDR45B, SMAD9, MGP, LTBP1, RAP1B, BST2, CELF2, ACKR1, NR2F1, VEGFC, FCHSD2, TMEM176B, LIMCH1, SYN1, GDI1, USP53, CD320, LTBP3, SLC25A4, ADH1B, ANGPTL7, PLP2, KLF6, EXOSC10, PIM3, SCRN1, PCBP4, ARHGAP5, CASK, TSPO, CCN5, RASSF3, ASAP1, ABI3BP, PCOLCE2, NFKBID, CLU, CXCL12, GPR65, MDK, BCR, HACD2, SLPI, CLEC4G, DIPK2B, CD151, ST6GAL1, ABRACL, GUCY1B1, SLCO2B1, VGLL4, SNX5, EBP, NR2F2, FHL1, SERPINA1, SCARA3, HLA-DPB1, UCHL1, MAT2A, PACSIN2, PLEKHA5, PTGR1, PTPN12, REV3L, ITLN1, CRTC3, FGFR1OP2, TIMP1, RGS10, NACC2, KRT19, TNFRSF11B, SIRPA, FCGR2B, IGFBP2, SPON1, ITGAV, GLUL, CPNE8, TM6SF1, PDZRN3, MXRA5, COX8A, SLC50A1, IRF8, AKAP12, SEMA3C, ZFAND5, HMBOX1, PTPRG, PIEZO1

Column: 41467_2020_15997_MOESM7_ESM.xlsx-DEGs_Aging_EachCellType-Unnamed_6
Caption: and coronary arteries sampled from eight young (age, 4–6 years) and eight old (age, **1**)  Supplementary Data 1
Genes (1843): PDXK, SERPINE1, GLT8D2, S100A1, SOCS2, PER1, RERE, ANAPC13, CAV3, RGS1, SLC40A1, MT-ND4, ECHDC2, AK3, SGCB, ATP5MC3, ITGAE, CRMP1, SUB1, GFRA3, DYNLT1, ACTN1, LAMB2, RPL5, FAM107B, ZNF451, SPP1, AASDHPPT, THBS1, AKAP1, PLBD1, HERPUD1, PICALM, SHISA3, SPCS2, ACAN, DNAJB11, C1QA, ZBTB46, FTH1, PXDN, ITFG1, SPARCL1, CFH, GORASP2, ADAMTS2, NPDC1, CCDC88A, SPON2, CARS1, CHSY1, COL15A1, ATP5F1C, HHIP, CHPF, CCDC85B, SPSB2, RPL9, BCAR1, MTMR11, CXCL16, MRPS16, GEMIN8, ERICH2, CPAMD8, ADM, HACD4, ANGPT2, FAU, DIS3L, S100A4, UBE2N, RPL27, RGS3, SERPINF1, NUP35, RPL7, SELP, MT1A, SLC25A4, ASPH, JADE2, CPE, ZSCAN31, NFIX, ATF3, B2M, RUSC2, STMN1, TNFRSF25, RPL18, NCBP2, HTRA1, TBCE, MAN2B2, PLA2G12A, RND3, CSF1R, UBB, SFRP2, ZP2, CSF3, ANXA2, KIAA1755, ACTG2, TLE1, SPOCK2, LIFR, TIPE3, FRY, CD1D, NID1, OAT, PLXDC1, MYH9, TCF4, B4GALT4, SCD, CALM3, HNRNPA1, MKKS, CSRP1, HMOX2, CEP41, CD151, EEF1G, PFDN5, BTG1, SPINT2, TAC1, CPXM2, LAGE3, CDC6, LSM10, CAPN15, IL16, PET100, SYBU, DPT, SLC41A1, AOPEP, MRPL2, HAX1, SLC2A4, TIPARP, ANGPTL1, DAPK2, CPQ, RPL7A, IL17B, PGAP3, CDKL2, C17orf58, GMFB, SERPINB2, SLC35G1, SCARA3, ANGPTL5, SNAP23, NPY1R, KCNAB3, PDGFB, S100A9, LGMN, CBLC, IL13, ATP6V1D, CDH5, MT-ND2, PLAU, HSPH1, RACK1, ZDHHC24, PTHLH, MEPCE, MCPH1, AGA, COL27A1, CDA, ABCC3, EREG, DPY30, TNFRSF11B, CNOT8, NT5E, LTBP4, NARS2, SLC6A1, ITGA9, PMP22, OSMR, GSTO1, SLC22A3, ZNF524, ANGPTL4, FNBP1L, DBI, EPB41L3, LRRC4C, LPCAT3, CADM2, ALDH1L1, ATP8B1, VSIG4, YBX3, PHPT1, LSM8, PIGA, NET1, VWCE, GOLGA5, HOXA7, LYST, OMD, PRKCH, H3-3A, RMDN3, TMEM184A, GLRX, HOXB7, RAMP2, RILPL2, FN1, PEX2, CFL1, POLR3H, MAL2, FRZB, PYCR1, CCL11, SDK1, OLFML1, MS4A7, SLC7A1, PARM1, EPAS1, PRUNE2, TCAF1, S100A16, DKK1, LGALS3BP, KLK1, IFI44, CTSC, SSR2, NDRG4, PALLD, DES, MSX1, TDRP, ARMC9, LSM4, NDUFB5, NRBP2, FCGR2B, HLA-DMA, UBE2W, GPRC5B, CFD, MERTK, CD74, CIART, SERPINA5, KPNA5, EXOC6, SORBS3, ARHGAP20, C1GALT1, STAB1, MYOZ2, SIGLEC1, APCDD1, RAPGEFL1, CENPT, ZNF395, ZNF304, MFAP4, CCDC80, TTN, ZNF703, PTPRG, PDLIM3, IGSF21, RGS19, NT5C3A, ENPP4, CD14, NDUFA1, SLFN13, BUD23, ACTA2, PTX3, BEX2, RPL23, ITIH5, RRAS, MZB1, MGP, COL4A3, RGL2, QPCT, GLUL, CNN1, RPLP2, WIPF1, CSRNP1, TSPAN6, ID3, NALCN, C3, COXFA4L3, FAM180B, VWF, SYNE2, ODF2L, EPB41L2, PSMG3, FUCA1, RUNDC1, UFC1, BTG2, RFX5, CAMK2D, TWF2, ARMC10, CNOT12, GALNT15, SNCAIP, GIMAP6, ELMO1, HSPA5, TATDN2, CASQ2, HAS2, NTNG2, MCF2L, EMCN, PRDX4, SNRPD1, ATP10A, RGS5, CHL1, GPD1L, EDIL3, ZNHIT1, COL21A1, MTFR2, CNIH1, SH3BGRL, SEMA6A, PTPRU, BMP3, CD163L1, SLC38A5, SUN1, CDO1, STARD4, CASP12, HEXA, POLR2C, ITLN1, POSTN, SEMA3C, RGS7BP, APOE, IGFBP4, MANBAL, SLC12A2, TMED2, RNF139, SARAF, PDE2A, PLAC9, CCL20, CFAP45, PNLIPRP2, SDF4, DLL4, ATP6V0E1, ITPR3, RUNDC3B, RARRES1, AIF1, DDX5, PLCB4, DDIT4, CST3, SKIC8, IL6R, TIMM23, C1QB, DSTN, PGM5, CD163, CTCF, SLMAP, CDKN1A, CPZ, PIK3C2B, ZNF217, MICOS13, SUMO1, SDF2L1, SELL, CPM, MLEC, ADSS2, ALG2, CISD1, NR4A2, BCAP31, PPP4R3B, RGCC, KL, LRP3, PRXL2A, EMP1, NUDT4, PPA1, ACP5, RPL28, F13A1, HNRNPLL, UBE2E3, DBNDD2, HIF3A, HDAC4, DLK1, RBPMS2, SEMA3B, GNPTG, PSMA2, LHB, GRB14, FAM3C, RTCA, TM4SF5, PPP1R12B, KDELR3, MTMR1, WIF1, SUCLG1, CYBB, COL1A2, UBTD2, INSL4, TAGLN, MLF1, RTRAF, COCH, OCEL1, PIP5K1B, RPP30, RPS6, ID1, CSTA, XPO6, LGR6, TXNDC17, MZT1, IL18, N4BP3, TTYH3, TTC8, CSRP2, FTSJ1, MRPS14, TAX1BP3, PSMA5, C20orf204, SERPING1, VMA22, CTRB2, CCL21, CLK4, SPATA16, CAV1, APBB2, CDON, CACHD1, RPL10, GAPDH, KLHL23, ADAMTS1, RASL11A, CAPN11, RCN1, CRYZL1, PEPD, NFATC2, TSC22D1, PLCXD3, SEC61G, IER3, RPL31, RBPJ, CLEC2B, TOB2, KRABD1, PRCD, FAM180A, NKG7, NDUFB6, CPPED1, APOA1, LYVE1, EIF1, ADRB2, EGFR, MYL9, PMEPA1, PDLIM7, NES, FGD6, MFNG, CST7, IGFBP7, CIB1, EGR2, PPP1CB, COMP, SLPI, SNRPN, TMX4, PCP4L1, HACD3, DNAJC15, SNAPIN, BACE2, SMARCA2, TEF, DDAH2, SCN7A, SEC13, PRPSAP1, DCTPP1, TNFAIP3, PLK2, ATOSA, FGL2, SF3B5, TBC1D31, LIMCH1, TMEM273, DDX3X, APOD, TRAPPC6A, B3GAT3, RRP1, CGNL1, OGN, EBP, CASTOR1, ADGRE5, STC1, TINAGL1, ACTB, CAVIN1, TNS2, ZNF106, TPT1, WFDC2, POLR2L, HLF, TGFBI, INHBB, ATG2B, ABL2, RPS15, NUP88, PELI1, SPCS3, SOX17, DHRS1, CD99, PROS1, MXRA8, COPZ1, MTMR4, COQ4, DUSP2, CSF2RB, RPS9, ATOX1, PPP2R2D, PTGS2, FTL, RPS23, RPL22, OVOL1, BLOC1S2, LAMA4, MRPL49, TIMP3, CLPS, PSME2, PCSK6, SMR3B, TAGLN2, ZNF222, MRC2, TUBA1B, RASSF8, HCLS1, MT1X, CYP4X1, SLC6A4, TNFSF10, CUL7, GPX7, INMT, TMEM50B, ZCWPW1, FLT1, HSF2BP, PHLDB1, PRKCSH, DENR, CRHBP, CCL2, NPW, LSM7, HOXA9, GDF15, CETP, NETO2, GPX8, FCER1G, PRELP, EIF3K, SKP1, KIDINS220, JAM2, CLEC11A, CXCR4, TGIF1, PIK3R1, COTL1, FSTL1, IGFBP3, GMDS, SLC25A47, COL6A1, PRELID1, ING1, IFI6, COLEC11, C1QC, ABRACL, C5orf24, GRK6, PPIA, SAP18, P3H1, PLP1, CTDSPL, TBX18, PRRX1, CD244, BCKDHB, RUSC1, ENPP6, ELL, FMO3, CXCL1, GNA13, TACC1, TMTC2, ACSM3, IL13RA2, C1QBP, FXYD6, CYP2U1, CTNNB1, WDR47, SLC44A1, RPS16, SMAD1, PRKG1, MFGE8, S100A13, LRRC8C, IARS1, TCF3, PRSS41, TGFB3, HSPB1, PLGRKT, SIPA1L1, MT-CO3, TRDN, LRRC36, RASA3, SRPX2, CLEC3B, CXCL3, RAMP3, ZC3H12A, NEXN, ARHGDIB, PLSCR3, SAMD4A, ALKAL1, TTC7B, CEMIP2, PTP4A3, UNC45B, ARL1, GABARAP, EDN1, SNCG, LMNA, HOXA3, PRMT1, RPLP0, CMKLR1, ERCC6, ADCY6, MEA1, TFPI, NIBAN1, RBM47, MAP3K6, SLCO2A1, LTBR, RPS27L, LY96, HHEX, SMOC1, TMEM184B, HAS1, NAXD, KIAA1191, COLEC10, MAGED2, COL6A2, UQCRQ, PTPN12, EEF1A1, EIF4EBP1, EXD2, IQCK, GSTP1, PSMB1, PLCB1, MYC, HES1, TMEM263, EGFLAM, CCN2, ZNF740, FOXN2, LMOD1, ADH1B, RAB6B, TM9SF4, SOD2, PNPT1, PI16, TP53BP2, HEY1, RARRES2, HAMP, TTC13, RNPC3, CLIP3, BIRC3, MINPP1, EPS8, CADM1, SP5, UNC5B, CENPX, PTPRB, UMOD, MAP7D3, ARHGEF25, MOB3C, STXBP1, GNG5, PTRHD1, AGRN, FAM193B, ZEB2, PTS, JPH2, GALNT16, CCL22, SRI, PTGIS, HPS3, PRR13, CKS2, FAM89A, RPS3A, MAP3K5, WNK4, PDK4, TMEM59, PAM, LMAN2, SH3BGRL3, GTF3A, COL5A2, PAMR1, IFI27, PRDX6, CHIT1, MFSD11, ITGA10, MTUS1, GMFG, PLOD1, MT-ND1, FBLIM1, UAP1, SPINK1, DIPK2A, GGCX, GNAI1, SNRK, LSAMP, CFAP20, INPP5F, IP6K2, FAP, USP53, MAMDC2, TMEM120A, NIPSNAP3B, RPL4, LAMTOR4, ARL3, BCL2A1, AGPAT5, VMP1, TM6SF1, RPS24, HECW2, COX7C, RAB11B, SLIT3, SPARC, TNFAIP6, SLC25A43, CAPZB, CRY1, C14orf132, SRGN, SASH1, ERGIC1, RBP5, LOXL1, LSP1, COL6A3, ACTC1, EMP2, BEX4, NAB1, RANBP9, RPL35, GBP3, IFT122, BAALC, GPR162, CCDC90B, SEMA3G, PPP1R3C, LMCD1, ANGPTL7, ADCYAP1, POU6F1, ST6GAL1, RPS15A, FAIM, A2M, RPL11, KLHL13, HMOX1, PRCP, VMO1, PDGFRL, VASN, CHPF2, SRF, RNF181, EYA1, P4HA1, GZMB, BPHL, BMPER, FGF10, NR1D2, SERPINA1, POMP, NMRK1, CLIC1, USP33, CASKIN2, HBEGF, STRAP, MEOX2, MRRF, XG, CLCA2, CYBA, RHBDF1, UGT8, PAPSS2, ALDH1A1, AICDA, YIF1A, ZIC2, FBLN1, POLE4, AKAP12, ASB2, ATP1A1, ADAMTSL5, FKBP1A, TMEM176B, COMMD8, PCBD1, PLEKHG5, POP7, ECM2, PPP1CA, SRPX, FAM221A, HTATSF1, SLC35A5, KDELR2, FMO2, PDE4B, ZNF365, EFCC1, SUSD6, LGI2, SPTAN1, ITM2B, PCDH10, ZBTB2, CLDN5, SLC31A1, PODXL, BNIP3, ACTN2, EDNRB, CRISPLD2, GNG12, VPS37B, AQP3, EFEMP2, OLA1, SPTBN1, WRN, DPH3, EBPL, ITM2A, PDIA4, NCF1, ATP8A1, PALMD, RPS21, ERP29, CHTF8, MPPED2, MARCKSL1, ACTG1, HTRA3, BMAL1, UBXN8, GPM6B, ARPC1B, TPM2, MSMO1, AKR7A2, PIM3, HTR2B, SYNDIG1, CDH24, CPAP, GADD45B, SELE, EEF1AKMT1, CLU, RPL41, CYBRD1, VLDLR, CCL7, CPVL, OGA, GPC1, RAB23, RCOR2, CYTIP, TMA7, B4GALNT1, AFDN, G6PD, PEBP4, TJP2, COA1, NDC80, BMP2, ALDH18A1, TCEAL4, SLC10A1, CELA1, COL4A2, CSNK1A1, METTL25, CCDC69, SRM, RDH10, MAP2K5, TMEM14A, IFT20, PDE7B, SLC35B1, LHX6, RPS11, PON2, DDX60, DPYSL3, ALAS1, DUSP6, CXCL10, OLFML3, CISH, ADAM9, RIDA, NRG1, NDUFA12, ADORA2A, CTSD, SMAD6, OLFML2A, HEXB, ANKRD29, SLC46A3, LOXL4, TMEM42, ACOT13, MAPRE2, RPS4X, SIAH3, SIPA1L2, CPA2, TNNI3, FGFR3, GPNMB, LONP1, SREBF2, MATN2, NAMPT, EGR1, INTU, TMEM233, MYOC, RTN4IP1, CLEC2D, RPS20, OAZ2, CES1, ANGPTL2, MRPS23, PLLP, PER3, TLCD1, RBM41, NDST3, ING2, RASL11B, ARPP19, PLAT, TCEAL8, SORBS2, ZDHHC15, GPM6A, KAT2A, PCDH17, NIPAL1, CD53, PDIA3, DRAM2, VIT, FOXO4, TGM2, OSGIN2, SLC26A2, CD44, GIN1, MPC2, FIP1L1, FAM13A, ERP27, PKIB, ATP2B1, MOXD1, RIF1, STEAP2, PDIA6, SAT1, PTGS1, RAB5IF, POGZ, MT-ND3, MPHOSPH6, PRDX1, FZD2, TXNDC12, MAL, AMMECR1L, RPS17, FAM174B, ENTPD2, CTSK, F3, TES, PSMA1, RASSF2, CRIM1, H2AJ, CCL8, CP, CYP1B1, SHARPIN, RPL15, EPHA2, IFNAR2, TMSB10, ANXA1, GTF2E1, SEMA4C, PNLIP, QTRT1, RASD1, PTN, PGM2, TAF1D, GASK1B, TAL1, YTHDF3, TMC8, FRMD4A, CRELD2, AMOTL2, MT-CO1, STMN3, GSN, PCOLCE2, DPYSL2, LRRFIP1, GCLM, GALC, SEMA3D, FBLN2, SLC14A1, RASGRF2, RBMX, NMT2, ACAA2, EFEMP1, HIKESHI, ACTA1, DIPK1C, FOSL1, NME3, FBN1, MCTP1, ZG16, PALM, TSC22D3, CTRL, TMCC3, ARHGEF26, COX16, RSPO1, KANK1, SLIRP, BCHE, TPRA1, GSTM3, RIPK2, MMP19, ACVR1, RREB1, CCDC152, EPDR1, TSPO, TGFBR3, ENOX1, PGR, MGST1, GOLT1B, CTDP1, RAB28, EEF1B2, NOTCH3, TYROBP, NPR2, SLC16A2, REG1A, AXL, GRB10, ACOD1, C7, SESN1, FCGRT, TENT5A, CCDC106, PFN1, FBLN5, HTR4, CCNG1, PADI6, INHBA, NDST1, CXCL8, MYL12A, CYGB, DLL1, CETN2, C1QTNF5, BGN, C1QTNF7, COL3A1, CEP120, MGMT, ZBTB16, CD52, CMC2, RPS19, LITAF, CAPG, HNRNPH1, AREG, ADGRL4, GDI2, NFKBIA, GTF2A1L, C1QTNF1, HDGFL3, RPS7, IBSP, SPNS2, RETREG2, TXNIP, AFAP1, CCL13, ABCA8, DUSP1, MAP3K12, ATP5MK, THY1, LRRC17, TIMD4, CPA3, TNNC2, SRP9, RELCH, SPCS1, DUSP23, APOO, RPL30, PODN, MXRA5, PTGIR, HMCN1, IVNS1ABP, PPP1R14A, PIM1, AK5, RNF19B, KLHL4, AOC3, CD34, IFTAP, TRPM6, JAG2, P2RX1, RPL24, COMMD2, CNN3, GNG11, ARID5B, RPSA, ZNF384, PECAM1, PDCD1LG2, ABCA1, KLHL29, NPC2, HINFP, NTN4, NHERF2, CRIP2, FKBP3, CBS, SCG2, ZNF880, OLR1, ATP2B2, IGF2R, GLI1, FBXL16, ADAMTSL4, TMEM205, ENPP3, TIMP1, PPIB, RPL10A, FA2H, RRBP1, RSRC1, FOSB, NME1-NME2, CAVIN2, C12orf75, ANKRD50, HOXA5, SUSD4, RNASE1, FLRT2, CD2AP, SLC1A3, BCKDK, LY6E, CHRDL1, RTN4, MYO10, LYSMD2, ART4, ITGB4, PGAM1, GLIPR2, COPS8, OSGIN1, RPS25, NUDCD2, WWTR1, TNFRSF21, LENG8, UBALD2, ARAP2, TIMM13, SULF2, FABP4, TNNC1, VCAN, TMIGD3, PLAAT4, KRABD2, DST, COX8A, CAVIN3, COPS6, SHTN1, PEBP1, SFRP4, MTMR10, FXYD5, LRP1, IGFBP2, PCSK5, SERPINE2, RILPL1, SCG3, MX1, PRL, FKBP5, DAB2, SERGEF, TSPAN4, SOST, LYZ, GSTM1, MED27, SENP5, JUP, SVIP, PLA2G1B, IP6K3, SLC43A3, ZC3HAV1, ACVR1B, ENDOU, TMEM176A, TRPC6, NOL10, LTBP1, RTKN2, AGTRAP, SPECC1, ALDH1A3, RALGDS, NUP160, GADD45A, ZMIZ1, FOLR2, SYNPO, GTF2IRD1, FAM162A, PKHD1L1, PPIL1, ABCB1, PLK3, MRC1, RPL3, ANKRD16, CFDP1, VIPR1, SAYSD1, ATP2A3, RNF2, TOX3, EBF4, SULF1, NPPC, HLA-DPB1, MAP1LC3A, ST3GAL6, KCNN4, LTBP3, ROBO3, IL13RA1, EIF4A1, NOS3, HOXA11, PHKA1, MICAL2, MARVELD2, MT-CYB, TGFBR2, HM13, MFAP5, PHGDH, RABGAP1, SLK, SORBS1, AUTS2, SCARA5, CHST2, HES6, RPS8, EGFL7, AEBP1, TUSC3, PRG4, MANF, ARL2, PLAAT2, UACA, MIF4GD, WWC2, SBSPON, RPL6, JUNB, HEBP1, BARHL2, TCEAL9, ZFP36L2, TMX2, SH3RF2, RALGAPA2, MXD4, MITF, NIPSNAP3A, IL6ST, PTGDS, PDZD4, DUSP10, RAMP1, CPB1, SPATA20, ST20-MTHFS, HLA-DPA1, THAP2, PRX, ATL2, NCEH1, BLVRB, PLA2G7, SNX5, MT-ND6, DKK3, FYN, IFT74, KIF20B, TSPAN8, MYH11, LGI4, CXCL12, ANAPC10, MSMP, POLR1H, MAGED1, PPRC1, PKP2, THUMPD2, IL1B, ZP3, MS4A6A, HSP90B1, OXTR, OAS1, FLNB, UBD, PLA2G2A, CLDN10, GAS6, APP, BBC3, MEGF6, LACTB, TPD52L1, BMP4, TEX264, FILIP1, CCN5, SLC35F2, ZNF177, RPL34, IFI30, ZUP1, PDE1A, ETFDH, SVIL, ZCCHC14, DUSP5, PRSS21, SHC1, FSCN1, UBL5, FNDC5, PMVK, LGALS3, P4HA3, SNU13, TEP1, VPS28, TIMM10, EPB41L1, ERBB3, APEX1, RESF1, FKBP2, DPP6, NDUFB9, KLF6, KLF5, POGLUT2, LTC4S, CHCHD1, CSGALNACT1, LEPR, FGFR1, PTGR1, PLVAP, ECM1, CD63, SFT2D1, ERGIC3, RCSD1, MT-ATP8, VAPA, PLA1A, STARD9, EAF2, BMPR1A, CYP21A2, POC1B, ECHDC3, SLC38A6, S100A10, RPL8, POFUT3, RPS10, IL10, SGK1, EIF2B3, SNX2, MT-ND5, CRELD1, TLL1, ENG, SLC39A14, ZKSCAN1, GSE1, CDC16, HLA-E, KRT19, ADD3, NEK6, PCTP, ITSN2, PGM2L1, MT-CO2, TSPAN18, CRYAB, LRPAP1, MALL, CCND3, GPX1, PLTP, SLC7A13, MLKL, FOXO3, MT1F, CHD5, ABI3BP, DNAJC16, C12orf57, ARHGEF6, GNLY, BANF1, ACOT7, OSTC, SEL1L3, RAP2A, LAMA2, FAM107A, RPS29, DOCK9, AP2M1, NRP1, PTPRF, ALDH1A2, FCER2, FUT8, NUAK2, GAL, COX19, TUBA1C, RASSF3, SLC45A1, FABP5, ECHDC1, ZNF16, IRF1, SIRAL1, FILIP1L, ZDHHC6, CDK17, SFRP1, HAPLN1, LAMC1, SGSM2, SKOR1, CTHRC1, TGFB2, LPL, SPDYA, NAPB, SLC2A1, CZIB, KAZALD1, NCOA3, DEFB1, CALR, TMEM45A, FCN3, PSAP, FAM167B, HIBCH, TAF15, ITGB5, RORA, AFF1, COG3, ABCA9, TP53INP2, MCAM, SPON1, TXNDC5, AKAP13, RNASET2, SERPINB1, JAZF1, FAXDC2, GSDME, SERPINB6, APPBP2, KDM5B, WWP1, ICAM1, ODAM, LAMB1, THBS4, APOL5, ZBTB44, CASP4, CCN1, PSMG1, C6orf62, GLRX3, EHD3, WNT9A, USPL1, PROCR, PCOLCE, ACSL4, MMP2, S100A6, ENPP2, LIMS1, CTSH, RPL19, CA8, TWF1, ALG14, ACKR1, PIAS2, GTF2H5, CYTH3, NRP2, RPAIN, RAP1B, OAZ1, RMND5A, MSLN, C4orf33, RITA1, RDH14, CLEC4G, RPL37, DHRS3, FHOD1, NAA38, SERINC1, GLIS1, DHRS7, PAWR, AGBL5, PEAR1, ORC4, LAMP2, CPA1, GLIS2, COL1A1, NPTN, ARL6IP4, TNC, SYNE1, IGFBP6, PACSIN2, IDE, SLC23A2, ECRG4, PARK7, IDO1, VSIR, CALM2, PIERCE1, KAZN, ARRDC2, BEX3, NREP, CPNE2, DCN, ITGA5, BPNT1, CD86, LGR4, LAPTM5, RSPO3, CD69, PRSS12, S100A8, TSPAN11, RELN, TXNRD2, STOM, LUM, DDB2, STK31, UPRT, HOMER2, CHODL, JCHAIN, PDCD4, PSMB9, NFS1, CRYGN, PNLIPRP1, TNNT2, FABP3, QDPR, SOX6, LOX, FBP1, PSMB10, RCL1, EPSTI1, TSPAN12, ADCY7, UBXN1, IGFBP5, HAPLN3, PDLIM1, TMEM106B, ABCA6, BCO2, MALSU1, AIG1, SNCA, IGSF10, CMBL, ZP4, MT-ATP6, CRISPLD1, MAFF, ESM1, SETD7, MESD, IFRD1, COL14A1, AQP1, EXOSC10, DAB2IP, CHD9, ACACB, AIMP1, CIPC, NAPA, SMIM8, EFNA4, C9orf152, TC2N, UQCRB, ZFAND5, RNASEL, ST3GAL5, SELENBP1, TMEM179B, ASS1, ESR2, CHEK2, CDKN3, SMDT1, SH2D4A, ATP5F1D
